Paper: PMC12886520
Source: Rummagene, which extracts columns of genes from supplementary tables. Genes are given as human symbols even where the study used another organism, and not in the table's order.

Column: main.nxml-Table_1-PLIN_family_name
Genes (5): PLIN1, PLIN2, PLIN3, PLIN4, PLIN5
